Paper: PMC10245533
Gene lists read by software from the paper's tables and supplementary files (Rummagene). Names were converted to human gene symbols, whatever the organism studied; row order is not kept.

Column: 12967_2023_4231_MOESM1_ESM.pdf-3-name
Caption: fibroblasts from LONZA (Cat#. CC-2903) were cultured in the growth medium FBM™ Basal Medium (CC-3**1**)  Additional file 1: Figure S1. Gel imageand slicing schemeof EAT secretome and EAT samples. Figure S2. MPO quantification in predefined epicardial layers, explanatory figure. Figure S3. a, b. Unsupervised clustering of EAT secretome and EAT proteomes. Figure S4. Similar differentially expressed proteins in EAT, EAT secretome and myocardium. Figure S5. MPO co-localizes with fibrofatty strands that penetrate the myocardium in persistent AF patients. Figure S6. a, b. Extravascularly localized EAT MPO and NETs. Table S1. Gene primer-sets. Table S2. Top 50 most differentially expressed proteins in AF EAT secretome. Table S3. Top 50 most differentially expressed proteins in AF EAT. Table S4. Patient characteristics: EAT secretome - fibroblast culture study
Genes (50): ACADVL, ADSS1, AEBP1, AHCY, AIFM1, ALDH7A1, ANXA11, AP1B1, C2, C3, CA1, CA2, CAPN2, CD14, CFB, CKAP4, COPB2, DBN1, ECH1, EIF4G2, ENO1, EPHX1, GDI2, GLUD1, GSN, HBA1, HBB, HBD, HRG, HSPA1B, HSPA8, HSPG2, ILK, ITIH4, KLKB1, LRG1, MAOA, MAP4, MPO, NUCLEOLIN, PSMD12, RRBP1, SEC23A, SERPINB9, SERPINF1, SERPINH1, SMARCC2, TAGLN2, VCP, VTN

Column: 12967_2023_4231_MOESM1_ESM.pdf-4-name
Genes (47): A2M, ACOX1, ACSL1, ACTR3, AKT2, ANPEP, AZU1, CA1, CD5L, DMTN, F13A1, GORASP2, HBA1, HBB, HBQ1, HRG, HSD17B8, HSPA12A, IQGAP1, ITGB2, ITIH1, KPRP, LCN2, MELTF, MMP9, MPO, MPP1, NQO2, OLFM4, PCK1, PML, POR, PTGES3, PYGL, RAB27A, RDH5, RETSAT, SERPING1, SGCA, SH3GLB1, SHTN1, SLC27A6, SLC2A1, SPTA1, TGM3, TMED4, TWF1
